Gene lists read by software from the paper's tables and supplementary files (Rummagene). Names were converted to human gene symbols, whatever the organism studied; row order is not kept.

Genes (15): RPS24 RPS19 RPS20 RPS16 RPS13 RPS27 RPS26 RPS29 RPS21 RPS25 RPS18 RPS15 RPS23 RPS28 RPS17
Column: 12889_2024_19280_MOESM1_ESM.pdf-4-Unnamed_0

Paper: PMC11220992
